Paper: PMC8847900
Gene lists read by software from the paper's tables and supplementary files (Rummagene). Names were converted to human gene symbols, whatever the organism studied; row order is not kept.

Column: v1.xml-Table_2-MTases
Genes (8): COMT, PNMT, HNMT, INMT, NNMT, DNMT1, TPMT, AS3MT

Column: v1.xml-Table_5-SAM-dependent_methyltransferase
Genes (9): TPMT, COMT, HNMT, INMT, DNMT1, DNMT3A, DNMT3B, PNMT, NNMT
